Paper: PMC6312067
Gene lists read by software from the paper's tables and supplementary files (Rummagene). Names were converted to human gene symbols, whatever the organism studied; row order is not kept.

Column: cmar-11-347.nxml--DEmRNAs
Caption: and six DEmiRNAs were selected by predicting targets of miRNAs from the multiple databases (**Table 1**)  Molecular markers of initial ceRNA network and validated ceRNA networkPDGFDTMEM100CDH2CADM2*NPTX1IL11MEST*HOXC8*CHRDL1SLC22A6SERPINE1*
Genes (11): CADM2, CDH2, CHRDL1, HOXC8, IL11, MEST, NPTX1, PDGFD, SERPINE1, SLC22A6, TMEM100
